Gene lists read by software from the paper's tables and supplementary files (Rummagene). Names were converted to human gene symbols, whatever the organism studied; row order is not kept.

Genes (5): BAD, BAX, HSPA1A, PPIA, YWHAZ
Column: fendo-13-1028438.nxml--Gene_Symbol
Caption: Saleh and colleagues (12) The primers used for qPCR analysis can be found in **Table 1**  Primer sequences used in qPCRBAXBADCasp-9HSP70BCL-2YWHAZPPIA

Paper: PMC9650025
